Paper: PMC4234122
Source: Rummagene, which extracts columns of genes from supplementary tables. Genes are given as human symbols even where the study used another organism, and not in the table's order.

Column: v1.xml-Table_2-Unnamed_0
Genes (9): ACTC1, MYBPC3, MYH7, MYL2, MYL3, TNNC1, TNNI3, TNNT2, TPM1
